Paper: PMC3988793
Source: Rummagene, which extracts columns of genes from supplementary tables. Genes are given as human symbols even where the study used another organism, and not in the table's order.

Column: supp_bio.20147443_Table_S1.xlsx-Project155-GeneSummary_093013-Unnamed_8; supp_bio.20147443_Table_S1.xlsx-Project155-GeneSummary_093013-Unnamed_13
Caption: Supplementary Material
Genes (173): ABCC4 ACIN1 AFTPH AHR ANKRD30BL ANKRD50 AP3B1 ARHGAP45 ARHGEF10 ARL5B ATP6V1G1 ATP8B3 BAZ1B BLTP1 BOD1 BOD1L1 C11orf24 CALU CAMTA2 CAPN7 CBFA2T2 CCDC25 CCDC92 CENPF CEP250 CEP55 CHPF CHST15 CLTCL1 CNNM1 COL18A1 COL7A1 COX15 CRAMP1 CYB561A3 CYTH3 DBT DDX19A DFFA DNMT3A DOCK11 DOP1A DUSP3 ECSIT EEF1D EIF2S1 EIF3CL EIF4EBP1 EML3 FAM3A FBXO34 FIBP FOXRED1 FUCA2 GIGYF1 GLI2 GNA12 GNL3 GNPNAT1 GRB10 GRWD1 GSS GTF2I H2BC9 HARS2 HMGB2 HS6ST3 HSPA4L IFNGR2 IL6R INO80D IPO8 ITPKB ITPR2 JADE3 KIF5B KLF3 KNTC1 KTN1 LARS2 LRFN4 LTBP1 MAF1 MAK16 MAP2K7 MARK3 MBTPS2 MGAT2 MN1 MORF4L2 MRFAP1 MRPL12 MRPS25 MTDH MTMR9 N4BP2 N4BP2L2 NBN NECAP1 NF2 NLRP1 NMD3 NUDT19 ORC2 OSBPL9 PA2G4 PABPC4L PDLIM1 PEX1 PHKB PIAS1 PITPNB PITPNC1 PITRM1 PLEKHA5 PPAN PSMA7 PSMD12 PTGES2 PTPN23 PYGB QRSL1 RAB35 RAD21 RB1CC1 RDH11 RHBDD1 RITA1 RNF10 RNF214 RNF26 RNF40 RNPEPL1 RPL13A RPP25 RTRAF SCD5 SEC23A SECISBP2 SIPA1 SMC2 SMC4 SNX29 SP2 SPATA20 SPDYE1 STC2 STMN1 TAF2 TBC1D2 TENT5A TGOLN2 TM9SF2 TMEM131 TNFRSF19 TOP2B TOR1A TRIM56 TUT4 TWF1 UBA52 USP14 WDR43 WDR48 WWC2 YWHAH ZBTB44 ZBTB45 ZC3H4 ZFAND3 ZNF143 ZNF426 ZNF562

Column: supp_bio.20147443_Table_S3.xlsx-export_txt-Unnamed_8; supp_bio.20147443_Table_S3.xlsx-export_txt-Unnamed_13
Caption: Supplementary Material
Genes (437): AAAS AAK1 AASDH ABCC2 ABITRAM ACAA1 ACOX1 ACTR1A ADAMTS10 ADCY6 ADGRB2 ADIPOR1 ADSL AGPAT5 AKT2 ALCAM ALDH3A2 ALX3 ANKAR ANKRD10 ANKS1A ANKS3 ANXA2 ANXA6 APBB2 APEH ARCN1 ARF5 ARF6 ARHGAP11A ARHGAP17 ASPHD1 ATAD2B ATF6 ATP10D ATP2B1 ATP6V1F AURKB AZIN1 B3GNT2 BCORL1 BEST1 BICD1 BIVM BNIP2 BTG1 C19orf33 C19orf44 CAB39L CACFD1 CAPN15 CARS2 CBX5 CCDC17 CCDC40 CCNE2 CCNF CCNL2 CD81 CDC123 CDC14A CDCA2 CFAP20 CHD7 CHID1 CHMP2B CLASP2 CMSS1 CNP CNTF COBLL1 COIL COLGALT1 COPA COPB2 CORO6 CPPED1 CPT2 CPZ CRY1 CSPG4 CTNND1 CUEDC2 DCAF10 DCBLD2 DCTN1 DELE1 DHRS4 DHX16 DIAPH1 DIPK1B DIXDC1 DNAJC3 DNM1L DNPH1 DOCK4 DSP DUSP10 DUSP3 DYNC1I2 DYNC1LI2 DYRK2 EFNA5 EIF1 EIF2B2 ELK3 EMC4 EMP2 ENAH ENPP1 ENTPD7 EPB41L4A EPC1 EPC2 EPN1 ERCC8 ERGIC2 ERGIC3 ERI1 FABP5 FAM3C FAM53B FASTKD1 FBXL7 FBXO21 FBXO31 FGFR1OP2 FHIP1B FMN1 FTO FUCA2 FZD1 GADD45B GDF11 GDI1 GGCT GIGYF1 GMPS GPR173 GPX3 GPX8 GRIN3B GTF3C5 GTPBP4 H3-3A H3C10 HAUS4 HDAC7 HEATR1 HIRIP3 HIVEP1 HMGXB4 HPD IFNGR2 IGFN1 IKBKG ILK ING5 INKA2 INTS6 INVS IRF7 IVNS1ABP JDP2 KCTD2 KDM6A KHK KIF23 KLF5 KLHL12 KNTC1 KYNU LAGE3 LAMP1 LARP1B LCMT1 LEO1 LMNB1 LMNB2 LPIN1 LPIN2 LRRC75A LRRFIP1 LTA4H LTBP2 LUC7L3 LUZP2 MAFG MAMDC4 MAP1B MAPK3 MAPK8 MAPK8IP1 MAST1 MATK MAVS MCC MDH1 MDM4 MECOM MECR MEST MET METTL14 METTL2A MGLL MIA2 MICAL2 MLYCD MMS22L MON1B MRPL30 MRPS25 MRPS30 MTRR MYCBP2 MYO18A MYRF MZT2A NANS NARF NDUFB9 NDUFS7 NELFB NFE2L3 NFKB1 NFKBIE NOL12 NPAS2 NPEPPS NQO2 NUTM2D NYNRIN OAT OCIAD1 OLR1 ORC3 OSBP OSBPL6 P4HTM PAQR8 PARPBP PCDHA6 PCGF5 PCSK4 PDCD5 PDE4A PEX14 PHGDH PIGA PINK1 PLAGL1 PLBD2 PLSCR3 PNPLA4 POFUT1 POLDIP2 POLR1F POU3F2 PPARA PPIP5K1 PPP1R12C PPP1R14B PPP2R5B PRKACA PRKAG1 PRMT5 PROSER3 PRUNE2 PSMB10 PSME3IP1 PTPN14 PTPN9 PYROXD1 RAB11A RAB11FIP5 RAB14 RAB31 RAB5IF RABGGTB RALY RBBP4 RBL2 RBMS1 REL REX1BD REXO2 RFXANK RGPD4 RNF13 RNF41 ROBO1 RORC RPL12 RPL21 RPL5 RPL7L1 RPS13 RPS6KB2 RPSA RTL8C SACK1D SAMM50 SAPCD2 SASS6 SCAPER SCCPDH SCRN1 SDC2 SEC22A SEC23IP SEC63 SELENOH SETD1A SH3BP1 SIDT2 SIX4 SKIC3 SKP2 SLC16A2 SLC18A2 SLC25A13 SLC25A46 SLC27A3 SLC2A3 SLC35A4 SLC35B1 SLC38A10 SLC43A1 SLC7A6 SLC9A5 SLF2 SMPD1 SMYD3 SORBS2 SOWAHC SPDYE3 SPDYE5 SPECC1L SPIN1 SPINK13 SPOUT1 SPRED2 SREBF1 SRPRA SSH3 SSTR2 ST6GALNAC4 ST6GALNAC6 STC2 STK40 SUDS3 SUFU SUGT1 SULT1A4 SUPT20H SUSD1 TAB3 TBC1D13 TBC1D23 TBP TCEAL3 TCP11L1 TEAD2 TECR TENT5C THOC6 TIMM9 TLR6 TM7SF3 TMEM132A TMEM150A TMEM25 TMEM43 TMEM86B TNFAIP2 TNFRSF19 TNFRSF6B TNRC6A TNS2 TOR1AIP1 TRIB3 TRIP12 TRNT1 TRPC4AP TSC22D1 TSEN34 TSR1 TTC31 TUBB2B TUBB6 TUT1 TUT4 UBE2Z UNK USP13 USP48 VCL VPS29 VPS37B VPS8 WASHC2C WDFY1 WDR27 WDR35 WDR48 WEE1 WSB2 XPO5 XRRA1 XYLT2 YIPF5 YJU2 YLPM1 ZBED5 ZBTB9 ZFYVE21 ZHX1 ZMYND11 ZNF121 ZNF143 ZNF175 ZNF195 ZNF239 ZNF251 ZNF28 ZNF33B ZNF367 ZNF385B ZNF518A ZNF576 ZNF74 ZNF785 ZNF805 ZNF814 ZNG1F ZNHIT6

Column: supp_bio.20147443_Table_S2.xlsx-export_txt-Unnamed_8; supp_bio.20147443_Table_S2.xlsx-export_txt-Unnamed_13
Caption: Supplementary Material
Genes (506): ABCC4 ACTR8 ACVR2A ADAM9 ADAMTS1 ADCY7 ADGRA2 AHNAK AHNAK2 AK2 AKAP1 AKAP12 AKT2 ALG1 ALG11 ALKBH2 ALMS1 AMMECR1 AMOTL1 ANAPC16 ANKRD11 APAF1 ARFGAP2 ARHGAP1 ARHGAP11B ARHGEF28 ASH1L ASPM ATAD2 ATG5 ATM ATP6V1C2 ATP9A B2M B3GNT5 B4GALT1 BCAS2 BCAT1 BCDIN3D BFAR BKGD BLTP3B BOD1 BRD2 BTBD1 BYSL C12orf57 C2orf68 C5orf34 C6orf120 CACFD1 CAMK4 CAPNS1 CAPRIN1 CARD14 CAST CBR1 CCDC59 CCNA2 CCND3 CCT5 CD302 CDH13 CDH2 CDK5RAP2 CDKN2C CELF1 CENPF CENPH CENPN CEP295 CERS2 CHST6 CHSY1 CKAP5 CLNS1A CMPK1 CMTM4 CNOT11 CNOT4 CNOT6L CNPY2 CNTNAP1 COASY COG3 COL1A1 COL7A1 COL8A1 COMMD2 COPA CRLF3 CRY1 CSE1L CSF1 CSNK1G2 CYLD DAAM1 DAXX DBF4B DBNDD1 DCAF12 DCAF5 DCLRE1C DDB2 DDX24 DDX50 DDX56 DENND4A DHX36 DIRAS1 DIS3 DKC1 DLG3 DNAJC14 DNAJC22 DNAJC3 DNAJC4 DPAGT1 DPH3 DR1 DSTN DUSP1 DUSP10 DVL1 DYRK1A E2F7 EAF1 EFR3A EIF4B ELL ELOF1 EME1 EMP1 EMP2 ENTPD1 EPRS1 ESD EXTL3 FADS1 FAM168A FAM171B FAM222B FANCG FBH1 FCF1 FCGBP FEZ2 FHL2 FKBP8 FNTB FOXC2 FOXM1 FOXN3 FOXRED1 FRYL FSTL1 G2E3 GAA GABRA3 GAREM1 GARRE1 GFUS GNAI2 GOSR1 GRINA GTF3C3 GXYLT2 H2AC11 H2AC20 H2BC26 H2BC9 H3C7 HABP4 HADH HAUS6 HECTD3 HEXD HEXIM1 HIF1AN HIVEP1 HLA-A HLTF HMGA1 HNRNPF HNRNPH1 HSP90AB1 HSPA9 HSPD1 HUWE1 ICE1 IDH3G IER3 IGFBP4 IGFN1 IL6R IL7R INTS5 IPO8 IQCB1 IQGAP1 IRAK4 ITFG2 ITGB1 JADE1 JADE3 KBTBD6 KCNAB1 KCNK1 KCNRG KCTD1 KCTD20 KDM5B KIDINS220 KIF24 KIF5B KIFBP KIZ KLF5 KLHL42 KLHL9 KMT2C KPNA6 KPNB1 LARP4 LARS1 LDHB LMBRD2 LONRF3 LRP6 LRRC24 LRRC58 LTBR LUC7L3 MACROH2A1 MAP3K4 MAPK1 MAST1 MAT2A MATCAP2 MATR3 MCFD2 MCM5 MEAK7 MECOM MED1 MED15 MED17 MED26 MEGF8 MESD MKLN1 MKNK2 MMS22L MORC2 MPHOSPH8 MPI MRPL30 MRPL37 MSH2 MSN MTA2 MTNAP1 MYO1B MZF1 NAA35 NARS1 NBN NCAPG NDUFS8 NET1 NEXN NFIL3 NFIX NMT1 NOTCH1 NPM1 NQO2 NR1D2 NSF NUDCD1 NUDT19 NUP43 NXN ORAI1 OSBPL3 PA2G4 PAM PARPBP PBXIP1 PCYOX1 PDE3A PDHX PEG10 PELI2 PER3 PGGT1B PHF10 PHF7 PHRF1 PITPNM1 PLD3 PLOD2 PLXNA1 PMPCB PNPLA8 PODXL2 POGLUT2 POM121C POTEF PPFIA1 PPHLN1 PPP1R12A PPP6R1 PREPL PRR11 PRRT1 PRRT2 PRUNE2 PSMD5 PSMD7 PSMG3 PTAR1 PTBP1 PTGS1 PTMS PTPN11 PTPRK PUF60 QSOX1 RAB2B RABGGTB RAD54L RAE1 RAI1 RALGAPA1 RAP2C RARS1 RASIP1 RB1CC1 RBM19 RBM28 RBM6 RC3H1 RC3H2 RCOR1 RECQL4 REEP3 RGL3 RHOG RINT1 RNF13 RPL3 RPL39 RPL6 RPL7A RPLP0 RPLP1 RPS3A RPS6 RRP7A RSF1 RSRP1 SACS SAMD5 SAP18 SASH1 SBNO2 SCAF11 SCAMP4 SCAP SEC24C SELENOT SEMA3B SEMA6D SENP1 SERBP1 SERHL2 SERINC1 SERINC3 SERPINE2 SF3B1 SFXN3 SGO2 SGSM3 SH2B1 SH3BP4 SH3GLB2 SIPA1L3 SKIC2 SKIC3 SKP1 SLC20A2 SLC22A23 SLC25A28 SLC25A3 SLC29A2 SLC35C1 SLC38A5 SLC6A14 SLC7A11 SLF2 SMCHD1 SMURF2 SNAPC3 SNIP1 SNX21 SPATS2 SPEN SPTY2D1 SREBF1 SRSF5 SRSF7 SSBP1 ST3GAL4 STK25 STRBP STXBP3 SYNE1 SYT7 TACC2 TAF11 TAF15 TARDBP TASOR TBC1D14 TC2N TCEAL3 TCF4 TCIRG1 TCP1 TCTA TENT5A TERF2IP TFDP2 TFPI TGFBI THUMPD1 TIGD5 TIMM17A TINCR TIPRL TLCD3A TMEM140 TMEM181 TMEM248 TMEM47 TNPO3 TP53INP1 TP53INP2 TPP1 TPRA1 TRIM8 TRMT10C TRPC4AP TRPS1 TSR1 TTN TUBA4A TUBG1 TUBGCP4 UBC UBFD1 UBR4 UBTD2 UFD1 ULK2 UNKL USP10 USP16 USP24 USP47 VCP VHL VIT VRK1 WDFY1 WDR13 WDR73 WFDC1 WIPF2 WIPI1 XRCC5 XRN2 YIF1A YIPF6 ZBTB22 ZBTB37 ZFP36 ZFX ZFYVE1 ZKSCAN1 ZKSCAN4 ZNF121 ZNF283 ZNF398 ZNF460 ZNF473 ZNF544 ZNF609 ZNF616 ZNF638 ZNF74 ZNF764 ZNF765 ZP3 ZSCAN21

Column: supp_bio.20147443_Table_S4.xlsx-export_txt-Unnamed_8; supp_bio.20147443_Table_S4.xlsx-export_txt-Unnamed_13
Caption: Supplementary Material
Genes (438): AAAS ABCB8 ABHD15 ABL2 ABR ACADVL ACER3 ACSL3 ADCY7 ADH5 ADRA2A AFG1L AHNAK AHSA1 AKAP12 ALPK1 AMD1 AMFR ANAPC7 ANKRD54 ANP32B AP1S3 AP2B1 ARHGAP11A ARHGAP12 ARHGAP32 ARHGEF9 ARPC2 ASB1 ASB7 ASB8 ASXL2 ATG16L2 ATP11A ATP1A1 ATP6V0A2 ATP9A AURKAIP1 AXL B2M BAP1 BASP1 BBC3 BBOF1 BCAS3 BCS1L BDKRB2 BIN3 BLTP3A BMP2K BUB3 C22orf39 C2CD5 CAND2 CAP2 CASKIN1 CAST CAT CATSPER1 CBLN3 CCDC57 CCNL1 CDAN1 CDC16 CDC5L CDK10 CDK9 CDKN2AIP CEACAM19 CEBPZ CENPP CENPW CEP55 CFAP263 CFAP418 CFAP97 CHCHD5 CIAO1 CIB1 CKB CKS1B CLK2 CMSS1 CNIH4 CNNM4 CNOT11 CNOT9 CNP COX10 COX6B2 CREB3 CRTC2 CRTC3 CSDE1 CSRP1 CTNND1 CTTNBP2 CUL7 CYP24A1 DBI DBNDD2 DCAKD DCTN4 DDAH2 DDR1 DDX19B DEGS1 DEPDC1 DGKH DHODH DHRSX DMBT1 DNA2 DNAL1 DNM1L DOCK7 DOT1L DST EBP EEF1D EGFL7 EHBP1 EID3 EIF5AL1 ELF4 ERBIN ERI3 EXOC3 FAAP20 FADS1 FASN FBH1 FBXL17 FBXL20 FBXO4 FBXO46 FDFT1 FGFR1 FGFR1OP2 FKBP2 FKBP4 FLRT1 FOXE1 FTH1 GABARAPL1 GATA2 GATAD2B GBA2 GBE1 GDPD5 GGCX GGNBP2 GJA1 GLI3 GMPR2 GNPDA2 GPR162 GPS2 GRK6 GTF3C2 GTF3C4 GTPBP4 H1-5 H3C4 H3C7 HDDC2 HEATR1 HECTD1 HK2 HMG20A HNRNPA1 HNRNPA3 HNRNPM HNRNPR HOXA10 HTRA1 HUNK IDI2 IFT22 IL1RAP INF2 INTS10 IQCC KAZALD1 KCTD12 KCTD13 KDELR2 KHNYN KIF17 KIFC2 KLF13 L3HYPDH L3MBTL2 LAMTOR3 LDLRAD3 LETMD1 LIMS3 LPAR1 LPAR2 LRRC15 LTAP1 LYPLAL1 MACROD1 MAGED2 MAN2A1 MAP1B MAP1S MAP2K7 MAP3K1 MAP3K14 MAPDA MARCKS MBP MCCC2 MCM5 MCTP2 MED16 MED24 MED26 MFAP3 MFN1 MGA MGAT4B MGRN1 MIB1 MICU1 MPRIP MRPL18 MRPL20 MRPS7 MSH5 MTARC1 MTRF1 MVP MXI1 MYADM MYO1C MZT2B NAA40 NAPG NCKAP5L NDUFA6 NFKB1 NFKBIZ NFRKB NHERF2 NLRP1 NSD3 NT5DC1 NUP107 OAF OPA1 OSBP2 OSBPL10 PABPC1 PARP8 PBK PBX3 PCDHGC3 PDAP1 PDIK1L PERP PGRMC2 PHF8 PIAS1 PIAS4 PLCG1 PLD3 PLEKHA3 PLEKHM1 PLIN3 PLXND1 PODXL2 POLR1C POLR2C POLR3B POLR3GL PON2 PPIP5K2 PPM1B PPP1CA PPP1R10 PPP2R1B PPP3CA PPT1 PRCP PRELID3B PRKRA PRRC2A PRUNE1 PSAP PSMB3 PSMD12 PTPN1 PTPN23 PURB PWP2 QRICH1 RAB3D RAB3GAP1 RAD23A RANBP3 RAPGEF1 RASA2 RBM42 RBM4B RBM8A RER1 REXO4 RGPD8 RHOQ RHPN2 RIN1 RNASEH2A RNF150 RNF182 RNF212 RNF220 ROCK1 RPL28 RPLP1 RPS13 RPS27A RTN4IP1 RXRA RYBP SACM1L SAMD4B SATB2 SBNO2 SCARA3 SCOC SCYL1 SDHB SEC61A2 SELENOK SERPINB6 SETD1A SH2B3 SH3BP5 SH3D19 SHC1 SLAIN2 SLC25A10 SLC25A44 SLC25A5 SLC35A4 SLC35F6 SLC38A1 SLC39A14 SLCO1B3 SLITRK5 SMCR8 SMG7 SMN1 SMS SMYD3 SNX21 SORD SPECC1L SPPL2B SPRN SRM SS18L1 STIL STK16 STK24 SUCLG2 SUV39H2 SYAP1 SYT1 TAOK3 TASP1 TBC1D4 TCEAL3 TDG TEF THOC2 TIA1 TIMP4 TM9SF4 TMEM138 TMEM14C TMEM39A TMEM69 TOGARAM1 TOP2A TOP3A TOX TPM2 TRIM44 TROAP TRUB2 TTBK2 TTC33 TUBGCP3 TUBGCP6 TUT1 TXNDC15 TYMS TYSND1 UBA3 UBALD1 UBE2O UBE2V2 UBTD2 ULK3 UNK USP10 USP42 VPS50 WDR45B WDR74 WDR90 WRN WWC2 XIAP XPO1 XPR1 ZBTB8A ZC3HAV1 ZFP30 ZFP91 ZFYVE16 ZFYVE21 ZMYM3 ZNF226 ZNF275 ZNF280B ZNF524 ZNF544 ZNF581 ZNF707 ZNF74 ZNF76 ZNF761 ZNF804A ZNF862
